Paper: PMC3217856
Source: Rummagene, which extracts columns of genes from supplementary tables. Genes are given as human symbols even where the study used another organism, and not in the table's order.

Column: 1472-6750-11-97.nxml--Gene_OGS
Caption: macroarray and to commercial CodeLink HWG microarrays, as described for a study published elsewhere [**1**]  Differential gene-expression between monocytes from HIV-patients and healthy controls, compared to microarray and RT-qPCR resultsCAPGCCR1CDKN1AIL1F7NAMPTPDCD1LG2PTGER2STAT1YWHAZ
Genes (9): NAMPT IL37 STAT1 CAPG PDCD1LG2 CDKN1A PTGER2 CCR1 YWHAZ
